Paper: PMC7820434
Source: Rummagene, which extracts columns of genes from supplementary tables. Genes are given as human symbols even where the study used another organism, and not in the table's order.

Column: 41598_2021_81485_MOESM2_ESM.docx-0-Gene_names
Caption: 41 compounds identified by mass spectrometry, and we obtained 471 after removing duplicate targets (**Supplementary Table S1**)  Supplementary Tables
Genes (466): HDAC3, TTR, AVPR2, EDNRA, MAOB, TPMT, SLC28A3, KMO, MMP3, CYP1B1, PTPN1, TOP1, DPP7, DRD4, UGT2B7, MMP16, PPARG, THRA, EGLN1, DYRK1A, ESR2, GRK6, GCGR, ACHE, TRPM8, GLP1R, DHFR, CD38, PARP1, ADRA2A, CHUK, HTR1A, GABBR2, OGA, PTGER2, PDE4D, ERN1, INMT, PLA2G1B, PNP, MMP12, ALOX12, LIPG, ADA, PGF, EIF4A1, PLK1, ALDH2, GRM4, TOP2A, SLC6A2, PDCD4, APEX1, FTO, EP300, VEGFA, TRPA1, CXCR2, CTSA, PPARD, GABBR1, GUSB, KIF11, FYN, MAP3K14, CCNT1, PLAU, CYP1A1, PEPD, MMP2, PPIA, BCHE, SLC1A1, PTGDR, NR1H4, ITGA2B, PTGDR2, PTPRA, PIK3R1, MMP7, OPRD1, F2, CCND1, PRMT1, MCHR1, AMY1A, FBP1, ADORA1, CDC25A, SLC6A1, IGFBP3, GCK, ANPEP, KDM5C, KDM6B, PDE5A, SETD2, IKBKG, OAT, CA12, MTOR, FLT3, FUT7, MTAP, PTGIR, GSK3A, APP, MAPKAPK2, PTGS1, PLA2G4B, CDC45, ADRA2C, AKT1, DPYD, MGMT, CA5A, GSK3B, TACR1, ABCC1, CDA, PTGER4, JAK3, BACE1, ECE1, HDAC8, LDHB, GRK1, GRM7, ESR1, TKT, BTK, IGF1R, NMUR2, SQLE, CCNB1, GABRA1, EIF2AK2, SLC6A11, ITGB1, NGFR, PDE4B, ADRA2B, ERBB2, MAP2K1, MAOA, CA2, MMP1, ALOX5, GRB2, AKR1C3, EZH1, GART, PDGFRB, KDM1A, REN, CSNK2A1, PYGL, RARS1, SUV39H1, HMGCR, PTPN6, PIM2, CASP3, PTPRS, ESRRA, FAAH, CA13, SLC6A4, AMD1, SSTR5, MAPK1, PTK2B, RET, XDH, ADK, CYP17A1, SCN9A, CDK6, TLR4, EHMT1, CDK5R1, KDR, SERPINE1, TH, TYR, ITK, FHIT, CHEK1, EZH2, SHBG, KCNH2, NFE2L2, AKR1C1, IMPDH2, FNTA, CDK2, PTPN7, NOX4, AMPD2, BRAF, FOLH1, AKR1B1, SIRT2, MMP9, KDM4E, FABP2, DDO, NPC1L1, ADRB1, AURKA, RPS6KA3, DNMT3B, PTGER1, HSPA1A, PDGFRA, SETDB1, LDHA, ABCB1, SOAT1, NAE1, MET, KDM4A, PRKCA, HSP90AA1, GAA, CDK4, F3, IL2, CA5B, POLB, AMPD1, SYK, FUCA1, PRSS3, DNM1, FNTB, PTK2, PTPN22, CYP2C19, SMYD2, DPP4, PLG, HDAC6, EGFR, GRIK1, VDR, PIK3CG, CA7, FABP5, SIGMAR1, EHMT2, LTA4H, P2RX1, KMT2A, GRM8, HSPA8, ALPG, RORA, ADRB2, IKBKB, AHCY, HSPA5, FABP1, DOT1L, MMP14, SLC13A5, GAPDH, ELANE, IMPDH1, TAAR1, SMS, ST6GAL1, PTGFR, MME, NQO1, SLC22A12, SLC28A2, CAMKK2, TLR9, PHF8, GSTK1, GRM2, FASN, ARG1, CPA3, SLC5A7, F11, NQO2, PTGER3, TDP1, NRAS, CYP19A1, ACE, SLC6A13, SLC7A5, TBXA2R, KDM2A, ADRA1A, GPR35, SRC, DGAT1, CALM1, PTPN2, MMP13, NOS2, DAPK1, PRKCE, HRAS, KIT, RNPEP, PPARA, PNMT, NR1H3, MAPK10, HSD11B1, KDM3A, SRM, CTNNB1, GLO1, PLA2G7, MCL1, MPG, GPBAR1, POLA1, ADORA2A, HSD17B2, SERPINA6, ADAMTS5, AKR1C4, RHOA, MPO, TYRO3, PLA2G2A, LTB4R, EGLN3, OPRM1, ADAM17, IARS1, CASR, CARM1, RELA, ADORA2B, MDM2, MIF, PREP, CDK5, STAT3, TNKS, CAPNS1, GABRB2, FDFT1, AR, HSD11B2, TUBB1, PIK3CD, SETD7, ALOX15, GABRR1, CYP1A2, PLAA, CD81, TERT, THRB, CCNB3, PIK3CA, CAPN1, CA1, GRM5, KCNMA1, PTGS2, TUBB3, AHR, CDK1, PDE10A, DNMT1, ITGA4, CCNE1, CA14, MAPK14, CES2, PFKFB3, SLC22A6, P2RY1, SRD5A1, EDNRB, ROCK1, NADK, NR3C1, CTBP2, MGLL, TYMS, GRM1, DUSP3, SRD5A2, PRSS1, FFAR1, ABCG2, MMP8, AKR1B10, GABRG2, HSP90AB1, ALPL, CDC7, FABP3, HSD17B1, HAO1, ITGB3, SCD, FLT1, ADORA3, FDPS, SLC29A1, AURKB, CA4, ADRB3, HSD17B3, F10, CDK9, TNKS2, DBF4, ENPEP, SCN10A, CA6, PDE6D, G6PD, PGR, CTSD, CPA1, CA3, SLC16A1, CHRNA7, SLC5A1, CCNB2, CPB1, CYP3A4, SIRT3, NOS1, DYRK1B, CACNA2D1, PRMT7, DAO, FABP4, PIK3CB, CYP2C9, AKR1C2, SLC5A2, PIM1, YARS1, CPB2, SLC5A4, CFTR, CBR1, SLC15A1, GIPR, LCK, TNF, HCAR2, GBA1, GDA, PTGES, P2RY11, KDM4C, FKBP1A, CA9, PTPRC, PARG
